Gene lists read by software from the paper's tables and supplementary files (Rummagene). Names were converted to human gene symbols, whatever the organism studied; row order is not kept.

Genes (5): HERC2 KIF11 MMACHC SLC38A8 TYR
Column: mmc1.docx-0-Gene
Caption: Multimedia component 1

Paper: PMC8688893
